Paper: PMC11408940
Gene lists read by software from the paper's tables and supplementary files (Rummagene). Names were converted to human gene symbols, whatever the organism studied; row order is not kept.

Column: main.nxml-Table_2-Gene
Genes (5): GAPDH, TFRC, SP110, FTL, SLC40A1

Column: main.nxml-Table_7-Gene_name
Genes (19): CCN2, GP1BA, EEF1G, PSMB7, SCPEP1, PRG4, PABPC3, BTRC, USP7, PSMB8, PLCH1, POSTN, PSMA8, PSMA5, C9, ASPN, TMBIM6, RAC3, EEF1A1

Column: main.nxml-Table_8-Gene_name
Genes (7): RAC3, PRG4, ASPN, POSTN, GP1BA, TMBIM6, BTRC
